Gene lists read by software from the paper's tables and supplementary files (Rummagene). Names were converted to human gene symbols, whatever the organism studied; row order is not kept.

Genes (418): ABCD2, ABCE1, ACACA, ACLY, ACOT7, ACSL3, ACTB, ACTN1, ACTN4, ACY1, ADH5, ADK, AEBP1, AGL, AGPS, AHCY, ALDH18A1, ALDOA, ALDOC, ANXA1, ANXA2, ANXA4, ANXA5, ANXA6, AP1B1, AP1G1, AP1M1, AP2A2, AP2B1, APEH, APEX1, ARF3, ARF4, ARF5, ARL1, ARL8A, ARPC2, ARPC4, ATM, ATP5PD, ATP5PO, B3GALT4, BAG2, BAG6, BIRC6, BTF3, BZW2, C1QBP, C6orf58, CALR, CAND1, CAP1, CAPZB, CBR1, CCT6A, CD109, CDC42, CDK1, CEMIP2, CFB, CHD4, CISD2, CKAP4, CKAP5, CLIC1, CLIC4, CMC2, CNOT1, CNPY2, COMT, COPA, COPB1, COPB2, COPG1, COPG2, COTL1, COX5A, CPNE3, CRIP2, CSE1L, CSPG4, CSRP1, CUL1, CYB5B, CYCS, DCTN1, DCTN2, DDB1, DDOST, DDX1, DDX17, DDX21, DDX3X, DDX5, DHX15, DHX30, DHX9, DIS3, DLD, DNM1L, DNM2, DNMT1, DOCK5, DOCK7, DPM1, DPP3, DUT, ECH1, ECI1, ECPAS, EEA1, EEF1A1, EEF1D, EEF1G, EEF2, EHD1, EIF3A, EIF3B, EIF3C, EIF3D, EIF3E, EIF3F, EIF3K, EIF3L, EIF3M, EMC1, ERAP1, ERO1A, ERP29, ESYT1, ETFA, ETHE1, FABP5, FAM3C, FAS, FKBP3, FKBP4, FLII, FLNA, FLNB, FLNC, FN1, FSCN1, FUS, G3BP1, G6PD, GANAB, GATD3, GATM, GBF1, GCN1, GFPT1, GGH, GNAI2, GNE, GNPNAT1, GPD2, GPX1, GSTM1, GSTP1, HADHA, HDAC2, HDGF, HK1, HK2, HMGB3, HNRNPC, HNRNPF, HNRNPK, HNRNPL, HNRNPM, HNRNPR, HNRNPU, HOOK3, HPRT1, HSD17B10, HSPA5, HSPA9, HSPB1, HUWE1, HYOU1, IDE, IDH3A, IGF2R, ILF2, ILF3, IPO4, IPO5, IPO7, IPO8, IPO9, ISOC2, ITIH3, ITPA, ITPR3, KHSRP, KIF5B, KPNB1, KTN1, KYNU, LAMA4, LAMB1, LAMC1, LARP1, LDHA, LDHB, LMAN1, LMAN2, LMNA, LMNB1, LRP1, LTN1, MACF1, MAP2, MAT2B, MATR3, MCM2, MCM3, MCM7, MGST3, MMS19, MOGS, MSH2, MT-CO2, MTAP, MTPN, MVP, MYH10, MYH9, MYL6, MYO1C, MYOF, NAA15, NACA, NAMPT, NASP, NAT10, NEDD8, NFKB1, NFKB2, NID1, NME1, NME2, NOMO3, NONO, NPM1, NSF, NSUN2, NUDT21, NUDT5, NUMA1, OLA1, OTUB1, OVCA2, P4HA1, P4HA2, P4HB, PA2G4, PABPC1, PABPC4, PARK7, PARP1, PCBP1, PCBP2, PCNA, PDCD6, PDIA3, PDIA4, PDIA6, PDS5A, PEBP1, PGAM1, PGAM2, PGK1, PGK2, PGM1, PGS1, PHB1, PHB2, PHGDH, PIN4, PLEC, PLIN3, PLOD1, PLOD3, PLP2, PNPT1, POLR2A, POSTN, POTEE, PPIA, PPIB, PPM1G, PPP1CB, PRDX1, PRDX2, PRDX3, PRDX4, PRDX5, PRDX6, PRKDC, PRMT1, PRPF19, PSMD1, PSMD2, PSMD3, PSMD6, PSMD7, PSME1, PSME2, PSME3, PSME4, PTBP1, PYGB, PYGL, RAB10, RAB14, RAB1A, RAB1B, RAB2A, RAB5C, RAB7A, RAC1, RACK1, RAD50, RAN, RAP1GDS1, RASA1, RBBP4, RBM14, RBM3, RCN1, RHOA, RHOC, RPL14, RPN1, RPN2, RRBP1, RRP12, RTL1, S100B, SACS, SART3, SCN2A, SDHA, SDHB, SERPINA3, SET, SF3A1, SF3B1, SF3B2, SF3B3, SF3B6, SFPQ, SKP1, SMC2, SND1, SNRPD1, SNX3, SPAG1, SPCS2, SPTBN1, SSBP1, SSRP1, STAT1, STIP1, STMN1, STT3A, SURF4, SYK, SYNC, TBCA, TBCE, TFRC, TKFC, TKT, TLN1, TMED2, TMED4, TMED9, TNPO1, TNPO3, TPD52L2, TPM4, TPR, TPT1, TRAP1, TRIM28, TUFM, TWF2, TYRP1, U2SURP, UBA1, UBA6, UBE2N, UBR4, UBXN1, UCHL3, UPF1, UQCRC1, UQCRC2, USO1, USP9X, VAT1, VAT1L, VBP1, VDAC1, VDAC2, VDAC3, VPS25, VPS35, WDR1, WDR77, XPO1, XPO7, XPOT, XRCC5, XRCC6
Column: MOL2-13-1836-s015.xlsx-Sheet-Unnamed_1
Caption: 69 proteins were down‐regulated and 34 were up‐regulated by miR‐126 overexpression (Fig. 7A, Tables **[Link]**)  Table S4. Quantitative profile of differentially expressed proteins by comparing TripZ and miR‐126  Click here for additional data file

Genes (188): ABR, ACAA1, ACADM, ACAT1, ACOX1, ACSL4, ADAR, AGRN, ANXA7, AP2A1, APOO, ARCN1, ARF6, ASPH, BCAP31, BOLA2, BPNT2, CALU, CBX3, CBX5, CCAR1, CCAR2, CCN6, CD276, CDIPT, CHMP7, CIRBP, CLPP, COPZ1, CPT2, CSDE1, CSK, DCPS, DDX42, DDX6, DDX60, DHX36, DNPH1, DPP9, EDC4, EIF1, EIF3H, ELAVL1, ERO1B, ETFB, EXOC4, FAF2, FASTKD4, FHOD1, FIS1, FKBP2, FUBP1, FXR1, GALK1, GNAI3, GSTK1, GSTM3, GSTO1, HACD3, HADHB, HEXA, HEXB, HINT1, HIP1, HK3, HMGB1, HMGCL, HNRNPD, HTT, ICAM1, IFIT5, IMPA1, ISG15, ISYNA1, ITPR2, KDM1A, L1CAM, LAMP2, LCN2, LDLR, LETM1, MAP4, MAVS, MCAM, MCM4, MCM5, MCM6, MCTS1, MED12, MESD, MOCOS, MOV10, MTCH2, MTOR, MYH14, MYL9, MYO1E, NCBP1, NDRG1, NF1, NIT1, NIT2, NMT1, NOS1, NRDC, NUBP2, NUDC, NUP93, OGA, OGT, P3H1, PARP4, PARVA, PDXK, PFDN2, PFDN4, POMC, PON2, PPIF, PPP1CA, PPP2R1A, PPP6R2, PREP, PRRC1, PTCD3, PUS7, PYGM, RAB13, RAB18, RAB21, RAB5A, RAB8A, RAB8B, RBM8A, RCC2, RER1, RNF20, RPA1, SAE1, SAR1A, SCYL1, SEC63, SFXN1, SFXN3, SKIC2, SKIC3, SKIC8, SLC25A10, SLC25A6, SLK, SNRPD2, SNRPD3, SNX1, SRPRB, SRRM1, SRSF3, STAT3, STRAP, STRN, STX7, SUN2, TBCD, TNPO2, TOMM40, TOP1, TPM1, TPM3, TPP1, TRIP12, TRMT1L, TRRAP, TSN, TSR1, TTI1, TXNRD1, U2AF2, UAP1, UBC, UBE2K, UBE4A, UFSP2, UQCRB, VAMP3, VAPA, VPS16, WDR11, XPO5, ZW10
Column: MOL2-13-1836-s015.xlsx-Sheet-Unnamed_7

Genes (84): ACAD9, ACTC1, AGK, AIMP2, AKAP9, API5, APMAP, ARL6IP5, ARPC3, BPNT1, CLU, CPNE1, CPSF6, CUL3, DDX46, DOCK2, EEF1B2, EHD4, EIF1B, EIF3I, ERP44, FABP4, FLOT2, FNTA, FTO, GALE, GLRX3, GSTM2, GTF2I, GYS1, HELZ2, HERC2, HERC4, HINT2, HM13, IAH1, IDI1, IPO11, ITIH2, KLC1, KNTC1, MRC2, MYG1, MYH1, MYH11, MYH4, MYO1D, MYO5A, NBEA, OAS3, OAT, PCBP3, PDE12, PDPR, PDS5B, PEA15, PEPD, PFDN6, PGM2, PGM3, PIGS, PLCB3, PLCG1, PPP1R3A, PRPS2, PTPRC, PTX3, RCC1, RO60, ROCK2, SCFD1, SCRN1, SCYL2, SLIRP, SNX12, SRPRA, SUPT6H, THADA, TIMM50, TLN2, TWF1, UBR5, UGDH, VCAN
Column: MOL2-13-1836-s015.xlsx-Sheet-Unnamed_14

Genes (606): ABCD2, ABCE1, ABR, ACAA1, ACACA, ACADM, ACAT1, ACLY, ACOT7, ACOX1, ACSL3, ACSL4, ACTB, ACTN1, ACTN4, ACY1, ADAR, ADH5, ADK, AEBP1, AGL, AGPS, AGRN, AHCY, ALDH18A1, ALDOA, ALDOC, ANXA1, ANXA2, ANXA4, ANXA5, ANXA6, ANXA7, AP1B1, AP1G1, AP1M1, AP2A1, AP2A2, AP2B1, APEH, APEX1, APOO, ARCN1, ARF3, ARF4, ARF5, ARF6, ARL1, ARL8A, ARPC2, ARPC4, ASPH, ATM, ATP5PD, ATP5PO, B3GALT4, BAG2, BAG6, BCAP31, BIRC6, BOLA2, BPNT2, BTF3, BZW2, C1QBP, C6orf58, CALR, CALU, CAND1, CAP1, CAPZB, CBR1, CBX3, CBX5, CCAR1, CCAR2, CCN6, CCT6A, CD109, CD276, CDC42, CDIPT, CDK1, CEMIP2, CFB, CHD4, CHMP7, CIRBP, CISD2, CKAP4, CKAP5, CLIC1, CLIC4, CLPP, CMC2, CNOT1, CNPY2, COMT, COPA, COPB1, COPB2, COPG1, COPG2, COPZ1, COTL1, COX5A, CPNE3, CPT2, CRIP2, CSDE1, CSE1L, CSK, CSPG4, CSRP1, CUL1, CYB5B, CYCS, DCPS, DCTN1, DCTN2, DDB1, DDOST, DDX1, DDX17, DDX21, DDX3X, DDX42, DDX5, DDX6, DDX60, DHX15, DHX30, DHX36, DHX9, DIS3, DLD, DNM1L, DNM2, DNMT1, DNPH1, DOCK5, DOCK7, DPM1, DPP3, DPP9, DUT, ECH1, ECI1, ECPAS, EDC4, EEA1, EEF1A1, EEF1D, EEF1G, EEF2, EHD1, EIF1, EIF3A, EIF3B, EIF3C, EIF3D, EIF3E, EIF3F, EIF3H, EIF3K, EIF3L, EIF3M, ELAVL1, EMC1, ERAP1, ERO1A, ERO1B, ERP29, ESYT1, ETFA, ETFB, ETHE1, EXOC4, FABP5, FAF2, FAM3C, FAS, FASTKD4, FHOD1, FIS1, FKBP2, FKBP3, FKBP4, FLII, FLNA, FLNB, FLNC, FN1, FSCN1, FUBP1, FUS, FXR1, G3BP1, G6PD, GALK1, GANAB, GATD3, GATM, GBF1, GCN1, GFPT1, GGH, GNAI2, GNAI3, GNE, GNPNAT1, GPD2, GPX1, GSTK1, GSTM1, GSTM3, GSTO1, GSTP1, HACD3, HADHA, HADHB, HDAC2, HDGF, HEXA, HEXB, HINT1, HIP1, HK1, HK2, HK3, HMGB1, HMGB3, HMGCL, HNRNPC, HNRNPD, HNRNPF, HNRNPK, HNRNPL, HNRNPM, HNRNPR, HNRNPU, HOOK3, HPRT1, HSD17B10, HSPA5, HSPA9, HSPB1, HTT, HUWE1, HYOU1, ICAM1, IDE, IDH3A, IFIT5, IGF2R, ILF2, ILF3, IMPA1, IPO4, IPO5, IPO7, IPO8, IPO9, ISG15, ISOC2, ISYNA1, ITIH3, ITPA, ITPR2, ITPR3, KDM1A, KHSRP, KIF5B, KPNB1, KTN1, KYNU, L1CAM, LAMA4, LAMB1, LAMC1, LAMP2, LARP1, LCN2, LDHA, LDHB, LDLR, LETM1, LMAN1, LMAN2, LMNA, LMNB1, LRP1, LTN1, MACF1, MAP2, MAP4, MAT2B, MATR3, MAVS, MCAM, MCM2, MCM3, MCM4, MCM5, MCM6, MCM7, MCTS1, MED12, MESD, MGST3, MMS19, MOCOS, MOGS, MOV10, MSH2, MT-CO2, MTAP, MTCH2, MTOR, MTPN, MVP, MYH10, MYH14, MYH9, MYL6, MYL9, MYO1C, MYO1E, MYOF, NAA15, NACA, NAMPT, NASP, NAT10, NCBP1, NDRG1, NEDD8, NF1, NFKB1, NFKB2, NID1, NIT1, NIT2, NME1, NME2, NMT1, NOMO3, NONO, NOS1, NPM1, NRDC, NSF, NSUN2, NUBP2, NUDC, NUDT21, NUDT5, NUMA1, NUP93, OGA, OGT, OLA1, OTUB1, OVCA2, P3H1, P4HA1, P4HA2, P4HB, PA2G4, PABPC1, PABPC4, PARK7, PARP1, PARP4, PARVA, PCBP1, PCBP2, PCNA, PDCD6, PDIA3, PDIA4, PDIA6, PDS5A, PDXK, PEBP1, PFDN2, PFDN4, PGAM1, PGAM2, PGK1, PGK2, PGM1, PGS1, PHB1, PHB2, PHGDH, PIN4, PLEC, PLIN3, PLOD1, PLOD3, PLP2, PNPT1, POLR2A, POMC, PON2, POSTN, POTEE, PPIA, PPIB, PPIF, PPM1G, PPP1CA, PPP1CB, PPP2R1A, PPP6R2, PRDX1, PRDX2, PRDX3, PRDX4, PRDX5, PRDX6, PREP, PRKDC, PRMT1, PRPF19, PRRC1, PSMD1, PSMD2, PSMD3, PSMD6, PSMD7, PSME1, PSME2, PSME3, PSME4, PTBP1, PTCD3, PUS7, PYGB, PYGL, PYGM, RAB10, RAB13, RAB14, RAB18, RAB1A, RAB1B, RAB21, RAB2A, RAB5A, RAB5C, RAB7A, RAB8A, RAB8B, RAC1, RACK1, RAD50, RAN, RAP1GDS1, RASA1, RBBP4, RBM14, RBM3, RBM8A, RCC2, RCN1, RER1, RHOA, RHOC, RNF20, RPA1, RPL14, RPN1, RPN2, RRBP1, RRP12, RTL1, S100B, SACS, SAE1, SAR1A, SART3, SCN2A, SCYL1, SDHA, SDHB, SEC63, SERPINA3, SET, SF3A1, SF3B1, SF3B2, SF3B3, SF3B6, SFPQ, SFXN1, SFXN3, SKIC2, SKIC3, SKIC8, SKP1, SLC25A10, SLC25A6, SLK, SMC2, SND1, SNRPD1, SNRPD2, SNRPD3, SNX1, SNX3, SPAG1, SPCS2, SPTBN1, SRPRB, SRRM1, SRSF3, SSBP1, SSRP1, STAT1, STAT3, STIP1, STMN1, STRAP, STRN, STT3A, STX7, SUN2, SURF4, SYK, SYNC, TBCA, TBCD, TBCE, TFRC, TKFC, TKT, TLN1, TMED2, TMED4, TMED9, TNPO1, TNPO2, TNPO3, TOMM40, TOP1, TPD52L2, TPM1, TPM3, TPM4, TPP1, TPR, TPT1, TRAP1, TRIM28, TRIP12, TRMT1L, TRRAP, TSN, TSR1, TTI1, TUFM, TWF2, TXNRD1, TYRP1, U2AF2, U2SURP, UAP1, UBA1, UBA6, UBC, UBE2K, UBE2N, UBE4A, UBR4, UBXN1, UCHL3, UFSP2, UPF1, UQCRB, UQCRC1, UQCRC2, USO1, USP9X, VAMP3, VAPA, VAT1, VAT1L, VBP1, VDAC1, VDAC2, VDAC3, VPS16, VPS25, VPS35, WDR1, WDR11, WDR77, XPO1, XPO5, XPO7, XPOT, XRCC5, XRCC6, ZW10
Column: MOL2-13-1836-s014.xlsx-Sheet-Unnamed_1
Caption: 69 proteins were down‐regulated and 34 were up‐regulated by miR‐126 overexpression (Fig. 7A, Tables **[Link]**)  Table S3. Proteome profiling of A375M/TripZ‐ and A375M/miR‐126‐derived xenograft tumors: complete list of the identified proteins  Click here for additional data file

Genes (502): ABCD2, ABCE1, ACACA, ACAD9, ACLY, ACOT7, ACSL3, ACTB, ACTC1, ACTN1, ACTN4, ACY1, ADH5, ADK, AEBP1, AGK, AGL, AGPS, AHCY, AIMP2, AKAP9, ALDH18A1, ALDOA, ALDOC, ANXA1, ANXA2, ANXA4, ANXA5, ANXA6, AP1B1, AP1G1, AP1M1, AP2A2, AP2B1, APEH, APEX1, API5, APMAP, ARF3, ARF4, ARF5, ARL1, ARL6IP5, ARL8A, ARPC2, ARPC3, ARPC4, ATM, ATP5PD, ATP5PO, B3GALT4, BAG2, BAG6, BIRC6, BPNT1, BTF3, BZW2, C1QBP, C6orf58, CALR, CAND1, CAP1, CAPZB, CBR1, CCT6A, CD109, CDC42, CDK1, CEMIP2, CFB, CHD4, CISD2, CKAP4, CKAP5, CLIC1, CLIC4, CLU, CMC2, CNOT1, CNPY2, COMT, COPA, COPB1, COPB2, COPG1, COPG2, COTL1, COX5A, CPNE1, CPNE3, CPSF6, CRIP2, CSE1L, CSPG4, CSRP1, CUL1, CUL3, CYB5B, CYCS, DCTN1, DCTN2, DDB1, DDOST, DDX1, DDX17, DDX21, DDX3X, DDX46, DDX5, DHX15, DHX30, DHX9, DIS3, DLD, DNM1L, DNM2, DNMT1, DOCK2, DOCK5, DOCK7, DPM1, DPP3, DUT, ECH1, ECI1, ECPAS, EEA1, EEF1A1, EEF1B2, EEF1D, EEF1G, EEF2, EHD1, EHD4, EIF1B, EIF3A, EIF3B, EIF3C, EIF3D, EIF3E, EIF3F, EIF3I, EIF3K, EIF3L, EIF3M, EMC1, ERAP1, ERO1A, ERP29, ERP44, ESYT1, ETFA, ETHE1, FABP4, FABP5, FAM3C, FAS, FKBP3, FKBP4, FLII, FLNA, FLNB, FLNC, FLOT2, FN1, FNTA, FSCN1, FTO, FUS, G3BP1, G6PD, GALE, GANAB, GATD3, GATM, GBF1, GCN1, GFPT1, GGH, GLRX3, GNAI2, GNE, GNPNAT1, GPD2, GPX1, GSTM1, GSTM2, GSTP1, GTF2I, GYS1, HADHA, HDAC2, HDGF, HELZ2, HERC2, HERC4, HINT2, HK1, HK2, HM13, HMGB3, HNRNPC, HNRNPF, HNRNPK, HNRNPL, HNRNPM, HNRNPR, HNRNPU, HOOK3, HPRT1, HSD17B10, HSPA5, HSPA9, HSPB1, HUWE1, HYOU1, IAH1, IDE, IDH3A, IDI1, IGF2R, ILF2, ILF3, IPO11, IPO4, IPO5, IPO7, IPO8, IPO9, ISOC2, ITIH2, ITIH3, ITPA, ITPR3, KHSRP, KIF5B, KLC1, KNTC1, KPNB1, KTN1, KYNU, LAMA4, LAMB1, LAMC1, LARP1, LDHA, LDHB, LMAN1, LMAN2, LMNA, LMNB1, LRP1, LTN1, MACF1, MAP2, MAT2B, MATR3, MCM2, MCM3, MCM7, MGST3, MMS19, MOGS, MRC2, MSH2, MT-CO2, MTAP, MTPN, MVP, MYG1, MYH1, MYH10, MYH11, MYH4, MYH9, MYL6, MYO1C, MYO1D, MYO5A, MYOF, NAA15, NACA, NAMPT, NASP, NAT10, NBEA, NEDD8, NFKB1, NFKB2, NID1, NME1, NME2, NOMO3, NONO, NPM1, NSF, NSUN2, NUDT21, NUDT5, NUMA1, OAS3, OAT, OLA1, OTUB1, OVCA2, P4HA1, P4HA2, P4HB, PA2G4, PABPC1, PABPC4, PARK7, PARP1, PCBP1, PCBP2, PCBP3, PCNA, PDCD6, PDE12, PDIA3, PDIA4, PDIA6, PDPR, PDS5A, PDS5B, PEA15, PEBP1, PEPD, PFDN6, PGAM1, PGAM2, PGK1, PGK2, PGM1, PGM2, PGM3, PGS1, PHB1, PHB2, PHGDH, PIGS, PIN4, PLCB3, PLCG1, PLEC, PLIN3, PLOD1, PLOD3, PLP2, PNPT1, POLR2A, POSTN, POTEE, PPIA, PPIB, PPM1G, PPP1CB, PPP1R3A, PRDX1, PRDX2, PRDX3, PRDX4, PRDX5, PRDX6, PRKDC, PRMT1, PRPF19, PRPS2, PSMD1, PSMD2, PSMD3, PSMD6, PSMD7, PSME1, PSME2, PSME3, PSME4, PTBP1, PTPRC, PTX3, PYGB, PYGL, RAB10, RAB14, RAB1A, RAB1B, RAB2A, RAB5C, RAB7A, RAC1, RACK1, RAD50, RAN, RAP1GDS1, RASA1, RBBP4, RBM14, RBM3, RCC1, RCN1, RHOA, RHOC, RO60, ROCK2, RPL14, RPN1, RPN2, RRBP1, RRP12, RTL1, S100B, SACS, SART3, SCFD1, SCN2A, SCRN1, SCYL2, SDHA, SDHB, SERPINA3, SET, SF3A1, SF3B1, SF3B2, SF3B3, SF3B6, SFPQ, SKP1, SLIRP, SMC2, SND1, SNRPD1, SNX12, SNX3, SPAG1, SPCS2, SPTBN1, SRPRA, SSBP1, SSRP1, STAT1, STIP1, STMN1, STT3A, SUPT6H, SURF4, SYK, SYNC, TBCA, TBCE, TFRC, THADA, TIMM50, TKFC, TKT, TLN1, TLN2, TMED2, TMED4, TMED9, TNPO1, TNPO3, TPD52L2, TPM4, TPR, TPT1, TRAP1, TRIM28, TUFM, TWF1, TWF2, TYRP1, U2SURP, UBA1, UBA6, UBE2N, UBR4, UBR5, UBXN1, UCHL3, UGDH, UPF1, UQCRC1, UQCRC2, USO1, USP9X, VAT1, VAT1L, VBP1, VCAN, VDAC1, VDAC2, VDAC3, VPS25, VPS35, WDR1, WDR77, XPO1, XPO7, XPOT, XRCC5, XRCC6
Column: MOL2-13-1836-s014.xlsx-Sheet-Unnamed_11

Paper: PMC6717748
